Paper: PMC13325196
Source: Rummagene, which extracts columns of genes from supplementary tables. Genes are given as human symbols even where the study used another organism, and not in the table's order.

Column: v1.xml-Table_2-Gene
Genes (30): ABCC6 SLC15A2 SLCO4C1 SLC22A1 SLCO1A2 SLC22A4 SLC29A1 SLC22A2 SLC28A1 ABCC5 ABCC1 SLC47A1 SLC28A3 SLC22A8 SLCO1B1 SLC29A2 ABCC2 ABCB1 SLCO2B1 ABCC4 ABCC12 SLC22A7 SLC22A3 ABCG2 SLC47A2 ABCC3 SLC22A5 SLCO1B3 SLCO2A1 SLC29A4

Column: v1.xml-Table_2-Protein
Genes (23): SLC47A2 SLC28A3 SLC22A4 SLC15A2 SLCO4C1 ABCG2 SLCO1B3 SLCO1A2 SLC29A1 SLC22A5 ABCC3 SLC22A8 ABCC12 SLCO2B1 SLCO2A1 SLC47A1 ABCC4 SLC22A7 SLC28A1 SLC29A4 ABCC5 SLC29A2 SLCO1B1
